Paper: PMC11213095
Source: Rummagene, which extracts columns of genes from supplementary tables. Genes are given as human symbols even where the study used another organism, and not in the table's order.

Column: media-2.xlsx-Index-Index_of_Supplementary_Tables_ST1-20
Genes (14): ST7 SDCBP DENND2B RECK MMP11 CDK2AP1 ST18 ST14 ST13 CD82 CADM1 KLF6 IL24 CRYBG1

Column: media-2.xlsx-ST8_Lifetime_S-PrediXcan-Unnamed_1
Genes (15): CFL2 H3C10 ARMC1 TMEM116 ZKSCAN8 CCDC167 LAPTM4B MEIKIN BTBD7 CADM2 TMEM161B PGBD1 ZSCAN9 H3C12 ZKSCAN3

Column: media-2.xlsx-ST10_Novel_Gene_Associations-Unnamed_1; media-2.xlsx-ST10_Novel_Gene_Associations-Unnamed_2
Genes (24): ZKSCAN3 DSCC1 ZKSCAN8 CPSF7 H3C10 CFL2 H3C12 GNAI3 NCAM1 CADM2 TMEM116 ZSCAN9 MEIKIN CCDC167 ARMC1 PTS LAPTM4B PRSS16 BTBD7 GRM3 MMS22L PGBD1 POM121L2 TMEM161B
